Source: Rummagene, which extracts columns of genes from supplementary tables. Genes are given as human symbols even where the study used another organism, and not in the table's order.

Genes (14): ANPEP, CNOT9, EDC4, MAEA, MOSPD2, NMT1, PABIR1, SRRD, STARD3, STAT1, TKT, UHRF1, WDR26, ZMYND8
Column: 41467_2025_64977_MOESM4_ESM.xlsx-sgRNAs_for_editing-Gene_ID

Genes (1802): AARD, ABAT, ABCA1, ABCA10, ABCA13, ABCA8, ABCB4, ABI3, ACE, ACHE, ACP5, ACP7, ACSBG1, ACSL5, ACSM4, ACSM5, ACTC1, ACTG2, ACTN2, ACTN3, ACVR1C, ACVRL1, ADA2, ADAD2, ADAM28, ADAM33, ADAMTS14, ADAMTS17, ADAMTS2, ADAMTS3, ADAMTS4, ADAMTSL2, ADAMTSL4, ADCY4, ADCYAP1R1, ADGRD1, ADGRF5, ADGRG3, AEBP1, AFF2, AFF3, AGAP2, AHRR, AIRE, AJAP1, ALDH3B2, ALDH8A1, ALOX15, ALOX15B, ALOX5, ALPG, ALPI, ALPK3, ALPL, ALPP, AMPH, AMZ1, ANGPT1, ANGPT2, ANGPTL2, ANKFN1, ANKLE1, ANKRD33, ANKRD35, ANKRD45, ANKRD65, ANO1, ANO2, ANO3, ANO4, ANO9, ANPEP, APBB1IP, APCDD1L, APOBEC3G, APOL1, APOL3, AQP1, AQP12A, AQP3, ARC, ARHGAP20, ARHGAP28, ARHGAP4, ARHGAP40, ARHGAP9, ARHGEF15, ARHGEF35, ARHGEF4, ARL10, ARL11, ARL14, ARL9, ARMCX1, ARMCX2, ARMH4, ART3, ART4, ASB12, ASB5, ASCL1, ASPG, ASS1, ASTN1, ATCAY, ATG9B, ATP1A4, ATP1B2, ATP2B2, ATP2B3, ATP6V0A4, AVPR1A, AVPR2, B3GALNT1, B3GALT1, B3GNT8, B4GALNT2, BATF, BATF2, BCL2L10, BCL6B, BECN2, BEND2, BEND4, BEST1, BEST4, BEX1, BEX5, BGN, BHLHA9, BHLHE41, BHMT2, BIK, BIRC7, BLK, BLNK, BMP2, BMPER, BNC1, BOLL, BRDT, BST2, BTBD17, BTNL8, C11orf21, C11orf86, C11orf91, C11orf96, C12orf56, C16orf54, C16orf86, C19orf67, C19orf84, C1QTNF1, C1QTNF9B, C2, C2CD4A, C2CD4B, C2CD4D, C2orf78, C3, C3orf70, C4orf54, C5AR1, C5AR2, C5orf58, C7orf33, C8G, C9orf50, CA4, CA5A, CABP4, CACNA1A, CACNA1B, CACNA1E, CACNA1F, CACNA2D4, CADPS2, CALCB, CALHM1, CALHM2, CALHM3, CALHM5, CALML5, CALN1, CAMK1G, CAMK2B, CAMK4, CAMP, CAND2, CAPN11, CARD14, CARD16, CARNS1, CASP1, CATIP, CATSPERT, CBLC, CCDC116, CCDC152, CCDC169, CCDC187, CCDC42, CCDC73, CCDC8, CCDC89, CCDC92B, CCL17, CCL20, CCL22, CCL24, CCL26, CCL5, CCN4, CCN5, CCNA1, CCNB3, CCNP, CCR1, CCR4, CCRL2, CD163L1, CD19, CD244, CD248, CD300C, CD4, CD5, CD7, CD72, CD74, CD79B, CD82, CD93, CD96, CDC42EP5, CDCP1, CDH11, CDH13, CDH15, CDH19, CDH22, CDH3, CDHR2, CDHR5, CDK14, CDKL4, CDO1, CDRT4, CDYL2, CEACAM20, CEACAM5, CELF2, CEMIP, CEP295NL, CES1, CETP, CFAP251, CFAP74, CFAP91, CFAP92, CFB, CGB1, CGB2, CGB3, CGB5, CGB7, CGB8, CHL1, CHP2, CHRD, CHRM3, CHRM4, CHRM5, CHRNA9, CHST1, CHST2, CHST6, CHST8, CHSY3, CIITA, CILP, CILP2, CIMAP1D, CKLF, CKM, CLCNKA, CLDN10, CLDN14, CLDN16, CLDN18, CLDN4, CLDN6, CLDN7, CLEC10A, CLEC12A, CLEC18A, CLEC18B, CLEC18C, CLEC2L, CLEC4E, CLIC2, CLIC3, CLIC6, CLIP3, CMKLR2, CMPK2, CMYA5, CNGB1, CNGB3, CNKSR1, CNTFR, CNTN5, COL14A1, COL15A1, COL17A1, COL1A1, COL1A2, COL23A1, COL26A1, COL3A1, COL4A1, COL4A2, COL5A3, COL6A1, COL6A2, COL6A3, COL8A1, COL8A2, COL9A2, COL9A3, COLEC11, COLQ, COMP, COX6B2, COX7B2, COX8C, COXFA4L3, CPA2, CPA4, CPAMD8, CPN2, CPNE5, CPSF4L, CPXM1, CPXM2, CRABP2, CRB2, CRCT1, CREB3L1, CREB3L3, CREB5, CRHBP, CRHR2, CRISPLD2, CRLF1, CROCC2, CRTAC1, CRYAA, CRYBA2, CRYBB3, CRYBG1, CRYBG2, CRYGN, CSAG1, CSAG2, CSAG3, CSDC2, CSF1R, CSF2, CSF3, CSMD1, CSMD2, CSPG4, CSRNP3, CST1, CST2, CST4, CSTA, CT45A1, CT45A10, CT45A2, CT45A3, CT45A5, CT45A6, CT45A7, CT45A8, CT45A9, CT47A1, CT47A10, CT47A11, CT47A12, CT47A2, CT47A3, CT47A4, CT47A5, CT47A6, CT47A7, CT47A8, CT47A9, CT47B1, CT55, CT83, CTAG1A, CTAG1B, CTAG2, CTAGE15, CTAGE6, CTAGE9, CTCFL, CTF1, CTHRC1, CTSE, CUBN, CUX2, CX3CL1, CXCL1, CXCL11, CXCL6, CXCL8, CXorf49, CXorf49B, CYBB, CYGB, CYP11A1, CYP1A1, CYP26C1, CYP27A1, CYP2A6, CYP2B6, CYP2E1, CYP2F1, CYP2J2, CYRIA, CYTL1, DAAM2, DACT1, DAZL, DBX1, DCAF12L2, DCAF4L1, DCAF4L2, DCAF8L1, DCAF8L2, DCHS2, DCLK1, DCT, DDO, DDR2, DDX4, DDX43, DDX53, DEF6, DENND2A, DENND2C, DENND2D, DES, DGKI, DHRS2, DHRS7C, DHRS9, DHX58, DIRAS3, DLGAP1, DLGAP2, DLGAP3, DLX3, DMBT1, DMD, DMRTA2, DMRTB1, DMRTC2, DNAAF11, DNAH12, DNAH17, DNAH2, DNAH3, DNAH6, DNAH8, DNAI1, DNAJA4, DNAJC15, DNALI1, DNASE1L3, DNER, DOK2, DPEP2, DPEP3, DPP6, DPPA2, DPPA4, DPT, DQX1, DSG1, DSG3, DTNA, DTX1, DUOX1, DUOX2, DUOXA1, DUOXA2, DUSP2, DYDC2, DYNC1I1, DYSF, EBF3, EBLN1, ECEL1, EFCAB8, EFEMP2, EFHD1, EFNA1, EFS, EGFLAM, EIF2S3B, ELAPOR2, ELAVL2, ELF5, ELFN1, ELOVL3, ENG, ENPP7, EPB41L3, EPHA8, EPPK1, EPSTI1, ERBB3, ERC2, ERN2, ERVFRD-1, ERVH48-1, ERVW-1, ESPN, ESPNL, ESR1, ESRP2, ESRRB, ETV7, EZHIP, F10, F2RL3, F5, FABP6, FADS6, FAM110B, FAM124B, FAM133A, FAM151A, FAM153A, FAM178B, FAM184A, FAM25C, FAM25G, FAM3B, FAM90A1, FAM90A11, FAM90A12, FAM90A24, FAM9A, FAM9B, FAM9C, FAT2, FBLN1, FBLN2, FBN1, FBN3, FBP1, FBP2, FBXO2, FBXO32, FERMT3, FEZ1, FFAR1, FGD2, FGD5, FGF13, FGF14, FGF21, FGFBP2, FGR, FHAD1, FHDC1, FHL1, FILIP1, FILIP1L, FLG, FLNC, FMR1NB, FNDC1, FOLR1, FOXI1, FOXJ1, FOXN1, FOXR2, FOXS1, FRMD1, FRMPD1, FRMPD2, FRMPD3, FRRS1L, FRZB, FSTL5, FTCD, FTHL17, FUT1, FXYD3, FXYD7, G0S2, GABARAPL1, GABRA3, GABRG3, GABRP, GABRQ, GABRR1, GAGE1, GAGE10, GAGE12B, GAGE12C, GAGE12D, GAGE12E, GAGE12F, GAGE12G, GAGE12H, GAGE12J, GAGE13, GAGE2A, GAL3ST4, GALNT15, GALNT3, GALNT8, GAP43, GARIN5B, GAS1, GASK1A, GBA3, GBP1, GBP2, GBP4, GBP5, GCGR, GCK, GCNA, GDA, GDF7, GDNF, GDPD4, GFI1, GFRA3, GGN, GGT5, GIMAP2, GIPC2, GIPC3, GIPR, GJB2, GJB3, GJB5, GJB7, GLB1L3, GLDN, GLI3, GLT8D2, GMFG, GNA15, GNAO1, GNG7, GNGT1, GNGT2, GNLY, GOLGA6A, GOLGA6C, GOLGA6D, GOLGA6L7, GPAT2, GPC4, GPNMB, GPR132, GPR156, GPR158, GPR17, GPR173, GPR179, GPR35, GPR4, GPR78, GPR87, GPX7, GRAP, GRAPL, GREB1L, GRIK4, GRIN1, GRIN2A, GRK5, GSG1L2, GSTM5, GSTO2, GSTT2, GSTT2B, GTSF1, GUCA1A, GUCA2B, GUCY1B1, GUCY2D, GYPC, H1-2, H2AB1, H2AB2, H2AB3, H2AC11, H2AC8, H2BC11, H2BC18, H2BC21, H2BC4, H2BC8, H2BW1, H3Y1, H3Y2, H4C8, HAAO, HAPSTR2, HBE1, HBEGF, HCAR1, HCAR3, HCK, HDGFL1, HES2, HHIPL1, HHLA2, HIF3A, HLA-B, HLA-DPA1, HLA-DRA, HLA-F, HMCN1, HMCN2, HMX2, HOXC12, HOXD10, HOXD11, HOXD9, HPCAL4, HPD, HPN, HRC, HRK, HS6ST2, HSD11B1, HSD17B6, HSH2D, HSPB3, HSPB7, HTR2B, HTR2C, HTR6, HTR7, HTRA3, HTRA4, HYAL1, ICAM1, ICAM2, ICAM5, ID4, IDO1, IFFO1, IFI27, IFI30, IFI44, IFI44L, IFI6, IFIH1, IFITM1, IFNL1, IFNL4, IGBP1C, IGDCC4, IGFL1, IGFL2, IGFL3, IGFL4, IGFN1, IGSF22, IGSF9, IHO1, IL12RB1, IL13RA2, IL16, IL17REL, IL1A, IL1B, IL20RB, IL23A, IL23R, IL24, IL2RB, IL2RG, IL32, IL33, IL34, IL36RN, IL40, IL6, IL7, ILDR2, IMPG2, INHBA, INPP5D, INSL6, INSYN2A, INTS6L, IP6K3, IQSEC3, IRAG1, IRAK2, IRAK3, IRX4, ISG15, ITGA9, ITGB2, ITGB3, ITGB7, ITGBL1, ITIH5, ITPRIPL1, IZUMO2, JAKMIP1, JAM3, JPH1, JPH4, JSRP1, KANK4, KASH5, KBTBD13, KCNA7, KCNC3, KCNE3, KCNH5, KCNJ10, KCNJ15, KCNJ4, KCNK13, KCNK9, KCNQ4, KCNT1, KCP, KCTD4, KDF1, KHDC3L, KIAA0040, KIAA1755, KIF19, KIF1A, KIF26B, KIF5A, KLF14, KLF8, KLHDC7B, KLHDC8A, KLHL13, KLHL30, KLHL38, KLHL6, KLK1, KLK10, KLK11, KLK13, KLK15, KLK2, KLRC2, KLRG2, KRT14, KRT16, KRT17, KRT20, KRT5, KRT6A, KRT6B, KRT75, L1CAM, L1TD1, L3MBTL4, LAMA1, LAMA4, LAMB3, LAMP3, LAMP5, LAPTM5, LAT, LAYN, LCE3D, LCK, LCN2, LCNL1, LDHAL6A, LDHAL6B, LDHC, LDLRAD1, LEFTY1, LEFTY2, LGALS12, LGALS2, LGALS7, LGALS7B, LGALS9, LHFPL3, LHFPL4, LHX5, LILRB4, LIMA1, LOC102724652, LOC124905976, LOC400499, LOXL1, LPAR5, LPL, LRAT, LRATD1, LRCH2, LRP1, LRRC15, LRRC25, LRRC32, LRRC43, LRRC55, LRRC61, LRRC66, LRRC74B, LRRN3, LRRN4, LSP1, LTB, LTK, LUM, LUZP4, LVRN, LY6D, LY75, LY96, LYPD3, LYPD5, LYPD6, LYPD8, M1AP, MAB21L4, MAEL, MAFB, MAG, MAGEA1, MAGEA10, MAGEA11, MAGEA12, MAGEA2, MAGEA2B, MAGEA3, MAGEA4, MAGEA6, MAGEA8, MAGEA9, MAGEA9B, MAGEB1, MAGEB10, MAGEB17, MAGEB18, MAGEB2, MAGEB3, MAGEB6, MAGEB6B, MAGEC1, MAGEC2, MAL2, MAMSTR, MAN1A1, MAOB, MAPK13, MAPK15, MAPK4, MARK1, MATK, MBD3L2, MBD3L2B, MBD3L3, MBNL3, MCAM, MCC, MCHR2, MCTS2, MDK, MEFV, MEI1, MEOX1, MFAP2, MFAP5, MGAT4C, MIOX, MIXL1, MLC1, MLXIPL, MMEL1, MMP1, MMP11, MMP13, MMP14, MMP16, MMP19, MMP2, MMP21, MMP9, MMRN2, MOGAT2, MORC1, MPP7, MRC1, MRGPRF, MRGPRX2, MRGPRX3, MROH2A, MS4A13, MS4A15, MSLN, MSR1, MT1E, MUC13, MUC15, MUC16, MUC2, MUC4, MUC6, MUSK, MX1, MX2, MYBPC2, MYH1, MYH13, MYH2, MYH4, MYH8, MYL9, MYLK3, MYO18B, MYO1G, MYO7B, MYOZ3, MYRFL, MYT1L, NAA11, NAALADL1, NACAD, NAT16, NCCRP1, NCF1, NDN, NECTIN4, NEFH, NEK10, NELL2, NEURL1, NFASC, NFATC4, NGFR, NHLRC4, NHSL2, NID2, NKAIN2, NKAPL, NKD1, NKX2-4, NKX2-6, NLGN1, NLGN4X, NLRP1, NLRP11, NLRP12, NLRP14, NLRP4, NLRP5, NOD2, NOS1, NOS3, NOTUM, NPC1L1, NPFFR2, NPHS1, NPM2, NPNT, NPTX1, NPTX2, NPW, NR1I2, NR3C2, NR5A1, NRXN1, NRXN2, NSG1, NTN1, NTRK2, NUDT10, NXF2, NXF2B, NXPH3, NYAP1, NYAP2, OAS2, OASL, ODAD1, ODAPH, OGDHL, OLAH, OLFML1, OLR1, OPN4, OR2I1, OR3A2, OR51B4, OR51B5, OR8G5, ORM1, ORM2, OSM, OTOA, OTOF, OTOP2, OTUD6A, OVOL2, OXER1, OXT, P2RX1, P2RX3, P2RX7, PADI3, PAG1, PAGE1, PAGE2, PAGE2B, PAGE3, PAGE4, PAGE5, PAH, PAK3, PARP10, PARP8, PARVG, PASD1, PAX5, PCBP3, PCDH7, PCDHB7, PCDHGA11, PCDHGA12, PCDHGA3, PCDHGB2, PCOLCE, PCP4L1, PCSK1, PCSK2, PCSK5, PCYT1B, PDCL2, PDE2A, PDE4C, PDE6A, PDGFRB, PDIA2, PDLIM4, PDZD2, PDZD7, PEAK3, PECAM1, PGBD5, PGF, PGLYRP2, PGPEP1L, PHF24, PHOSPHO1, PHYHD1, PHYHIP, PI15, PI3, PID1, PIEZO2, PIGR, PIK3CG, PIK3R5, PITPNC1, PIWIL2, PKD2L1, PKHD1, PKIA, PKIB, PKLR, PKNOX2, PKP1, PLA2G2D, PLA2G4C, PLAC1, PLAC8, PLAG1, PLAT, PLCB1, PLEKHA2, PLEKHA4, PLEKHG1, PLIN4, PLPP7, PLTP, PLVAP, PNCK, PNLDC1, PNMA5, PNMA6E, PNMA6F, PNMA8B, PNPLA1, POMC, POTEE, POTEF, POTEG, POTEH, POTEI, POTEJ, POTEM, POU2AF2, POU2F2, POU6F2, PPP1R14D, PPP1R1B, PPP1R1C, PPP1R2C, PPP4R3C, PPP4R4, PRAC1, PRAC2, PRAMEF12, PRAMEF2, PRAMEF20, PRAP1, PRCD, PRDM8, PRDX2, PRG4, PRKCB, PRKN, PRLR, PRMT6, PROM2, PRPH2, PRR20A, PRR20B, PRR20C, PRR20D, PRR20E, PRR20G, PRR23C, PRR29, PRRG3, PRSS12, PRSS21, PRSS38, PRSS41, PRSS56, PRSS8, PRUNE2, PSD, PSORS1C2, PSTPIP1, PSTPIP2, PTCHD4, PTGDS, PTGER1, PTGIR, PTGIS, PTGS1, PTH2R, PTK7, PTN, PTPN5, PTPN7, PTPRC, PTPRE, PTPRN, PTPRN2, PTPRO, PTX3, PYY, QPRT, R3HDML, RAB17, RAB20, RAB3C, RAB42, RAB7B, RAB9B, RAC2, RAET1E, RAET1G, RAG1, RAMP1, RARRES2, RASAL1, RASAL3, RASGEF1C, RASGRP4, RASIP1, RASL10A, RASL10B, RASL11B, RASL12, RBM46, RBMXL2, RBMXL3, RBP1, RCN3, RCOR2, RCSD1, RCVRN, RDH16, REDIC1, REM1, RENBP, RFPL3, RFPL4A, RFPL4B, RGMA, RGN, RGS7, RGSL1, RHBDL2, RHEX, RHO, RHOV, RHOXF1, RHOXF2, RHOXF2B, RIC3, RIPK3, RIPOR3, RNASE10, RND2, RNF112, RNF113B, RNF152, RNF17, RNF180, RNF212, ROBO4, RORC, ROS1, RP1L1, RPA4, RPE65, RPL10L, RRAD, RSAD2, RSPO4, RTBDN, RTL1, RTP4, RUNX3, RXFP4, RYR2, S100A9, S100P, S100Z, S1PR1, SAA1, SAA2, SACK1A, SACK1F, SAG, SAGE1, SALL1, SAMD14, SARDH, SATB1, SBSN, SBSPON, SCARA5, SCARF1, SCGB3A1, SCIN, SCN2A, SCN5A, SCTR, SCUBE1, SCUBE2, SDC2, SDS, SEC14L6, SECTM1, SELE, SELPLG, SEMA3D, SEMA4A, SEMA6A, SEMA7A, SERPINA1, SERPINA5, SERPINB5, SERPIND1, SERPING1, SH2D1B, SH2D3C, SH2D4B, SH3BP5, SH3GL2, SH3GL3, SHANK1, SHISA7, SHISA9, SHOC1, SHROOM4, SIGLEC1, SIGLEC14, SIGLECL1, SIT1, SLA, SLC12A3, SLC13A2, SLC13A3, SLC13A5, SLC15A1, SLC15A2, SLC15A3, SLC16A6, SLC17A7, SLC17A9, SLC1A2, SLC1A7, SLC22A1, SLC22A11, SLC22A2, SLC24A3, SLC24A4, SLC26A5, SLC26A7, SLC27A6, SLC2A10, SLC2A5, SLC2A9, SLC30A8, SLC34A2, SLC35D3, SLC37A2, SLC38A3, SLC38A5, SLC43A2, SLC43A3, SLC44A4, SLC47A2, SLC51B, SLC5A10, SLC5A12, SLC5A4, SLC5A5, SLC6A1, SLC6A12, SLC6A13, SLC6A15, SLC6A19, SLC6A3, SLC6A8, SLC7A10, SLC7A4, SLC7A8, SLC7A9, SLC8A2, SLC9A9, SLCO1A2, SLFN12, SLITRK1, SMIM10, SMIM22, SMIM24, SMOC2, SMPD3, SMPX, SMTNL1, SNCA, SNCAIP, SNX20, SOCS1, SOCS3, SOD3, SOHLH1, SOHLH2, SORBS1, SORBS2, SORCS2, SOSTDC1, SOWAHB, SP140, SP140L, SPANXA1, SPANXA2, SPANXB1, SPARC, SPATA21, SPATA22, SPATA31A1, SPATA31A3, SPATA31A6, SPATA31C1, SPATA31C2, SPATA31D1, SPATA31E1, SPATA31G1, SPATC1L, SPDYC, SPDYE21, SPESP1, SPHK1, SPINK1, SPINK4, SPINK5, SPINT1, SPMAP2, SPMAP2L, SPMIP3, SPMIP6, SPMIP8, SPMIP9, SPN, SPNS3, SPOCK2, SPON1, SPON2, SPTBN5, SRARP, SRD5A2, SRL, SRMS, SSC5D, SSX1, SSX2, SSX2B, SSX3, SSX4, SSX4B, SSX5, ST14, ST6GALNAC1, ST6GALNAC3, ST6GALNAC5, ST8SIA1, STAC2, STAP2, STAR, STARD6, STEAP1B, STING1, STPG4, STRA8, STXBP6, SUGCT, SULT2B1, SULT4A1, SUN3, SUPT20HL1, SUSD2, SV2A, SV2B, SVOP, SVOPL, SYN1, SYN3, SYNGR4, SYT11, SYT5, SYT8, TACR2, TAF1L, TAF7L, TAMALIN, TBPL2, TBX10, TBX4, TBXA2R, TCEA3, TCEAL7, TCERG1L, TCF15, TCHH, TCL1A, TCP11X1, TDRD1, TDRD12, TDRD15, TDRD6, TDRD9, TEK, TENM1, TENM3, TEX101, TEX11, TEX13A, TEX13B, TEX15, TFDP3, TFEC, TFF2, TFF3, TG, TGIF2LX, TGM3, TH, THEM5, THEMIS2, THNSL2, THPO, TIMP3, TINAGL1, TJP2, TKTL1, TKTL2, TLDC2, TLL1, TMC1, TMC3, TMC8, TMEM119, TMEM125, TMEM132B, TMEM132E, TMEM139, TMEM150B, TMEM151B, TMEM178B, TMEM200B, TMEM213, TMEM232, TMEM236, TMEM25, TMEM255A, TMEM26, TMEM278, TMEM35A, TMEM45A, TMEM52B, TMEM82, TMEM88, TMIGD2, TMPRSS2, TMPRSS3, TMT1A, TNF, TNFAIP3, TNFAIP6, TNFRSF14, TNFRSF18, TNFRSF1B, TNFRSF8, TNFRSF9, TNFSF14, TNN, TNNC1, TNNI1, TNNI2, TNNT2, TNNT3, TNS1, TOGARAM2, TPBGL, TPO, TPRX1, TRABD2B, TRANK1, TRARG1, TRDN, TRIB2, TRIM15, TRIM2, TRIM29, TRIM31, TRIM36, TRIM43, TRIM43B, TRIM49, TRIM49C, TRIM49D1, TRIM49D2, TRIM50, TRIM54, TRIM72, TRIML1, TRO, TRPV2, TRPV4, TSHZ2, TSKS, TSPAN11, TSPOAP1, TSPYL6, TSTD1, TTC22, TTLL9, TUBA3C, TUBA3E, TUBAL3, TULP2, TVP23A, TXLNB, TXNDC2, TYMP, TYROBP, UBA7, UBASH3A, UBE2QL1, UBXN10, UGT1A1, UGT1A10, UGT1A8, UGT2B11, UGT3A2, UGT8, UNC13D, UNC5B, UPK1B, UPK3A, UPK3B, UROC1, USH1G, USP26, UTS2B, UTS2R, VAMP5, VCAM1, VCX, VCX2, VCX3A, VCX3B, VEPH1, VGF, VIL1, VILL, VN1R5, VNN1, VNN2, VSTM1, VSTM4, VWA5B1, VWF, VXN, WASF3, WDFY4, WFDC2, WNK3, WNT1, WNT10A, WNT6, WNT7A, XAF1, XAGE2, XAGE3, XAGE5, XCL1, XCL2, XG, XKR4, XKR7, XKRX, XYLT1, ZBP1, ZBTB7C, ZC3H12D, ZCCHC12, ZDHHC19, ZFP42, ZFP57, ZFR2, ZIK1, ZNF320, ZNF334, ZNF345, ZNF347, ZNF440, ZNF471, ZNF501, ZNF525, ZNF528, ZNF541, ZNF577, ZNF582, ZNF648, ZNF649, ZNF662, ZNF701, ZNF705D, ZNF736, ZNF750, ZNF790, ZNF80, ZNF808, ZNF813, ZNF83, ZNF880, ZP1, ZPLD1, ZSCAN23, ZSCAN31, ZSCAN4, ZSCAN5B
Column: 41467_2025_64977_MOESM5_ESM.xlsx-Log2FC_2_P_0_05_up_2210-ENSEMBL

Genes (1812): AARD, ABAT, ABCA1, ABCA10, ABCA13, ABCA8, ABCB4, ABI3, ACE, ACHE, ACP5, ACP7, ACSBG1, ACSL5, ACSM4, ACSM5, ACTC1, ACTG2, ACTN2, ACTN3, ACVR1C, ACVRL1, ADA2, ADAD2, ADAM28, ADAM33, ADAMTS14, ADAMTS17, ADAMTS2, ADAMTS3, ADAMTS4, ADAMTSL2, ADAMTSL4, ADCY4, ADCYAP1R1, ADGRD1, ADGRF5, ADGRG3, AEBP1, AFF2, AFF3, AGAP2, AHRR, AIRE, AJAP1, ALDH3B2, ALDH8A1, ALOX15, ALOX15B, ALOX5, ALPG, ALPI, ALPK3, ALPL, ALPP, AMPH, AMZ1, ANGPT1, ANGPT2, ANGPTL2, ANKFN1, ANKLE1, ANKRD33, ANKRD35, ANKRD45, ANKRD65, ANO1, ANO2, ANO3, ANO4, ANO9, ANPEP, APBB1IP, APCDD1L, APOBEC3G, APOL1, APOL3, AQP1, AQP12A, AQP3, ARC, ARHGAP20, ARHGAP28, ARHGAP4, ARHGAP40, ARHGAP9, ARHGEF15, ARHGEF35, ARHGEF4, ARL10, ARL11, ARL14, ARL9, ARMCX1, ARMCX2, ARMH4, ART3, ART4, ASB12, ASB5, ASCL1, ASPG, ASS1, ASTN1, ATCAY, ATG9B, ATP1A4, ATP1B2, ATP2B2, ATP2B3, ATP6V0A4, AVPR1A, AVPR2, B3GALNT1, B3GALT1, B3GNT8, B4GALNT2, BATF, BATF2, BCL2L10, BCL6B, BECN2, BEND2, BEND4, BEST1, BEST4, BEX1, BEX5, BGN, BHLHA9, BHLHE41, BHMT2, BIK, BIRC7, BLK, BLNK, BMP2, BMPER, BNC1, BOLL, BRDT, BST2, BTBD17, BTNL8, C11orf21, C11orf86, C11orf91, C11orf96, C12orf56, C16orf54, C16orf86, C19orf67, C19orf84, C1QTNF1, C1QTNF9B, C2, C2CD4A, C2CD4B, C2CD4D, C2orf78, C3, C3orf70, C4orf54, C5AR1, C5AR2, C5orf58, C7orf33, C8G, C9orf50, CA4, CA5A, CABP4, CACNA1A, CACNA1B, CACNA1E, CACNA1F, CACNA2D4, CADPS2, CALCB, CALHM1, CALHM2, CALHM3, CALHM5, CALML5, CALN1, CAMK1G, CAMK2B, CAMK4, CAMP, CAND2, CAPN11, CARD14, CARD16, CARNS1, CASP1, CATIP, CATSPERT, CBLC, CCDC116, CCDC152, CCDC169, CCDC187, CCDC42, CCDC73, CCDC8, CCDC89, CCDC92B, CCL17, CCL20, CCL22, CCL24, CCL26, CCL5, CCN4, CCN5, CCNA1, CCNB3, CCNP, CCR1, CCR4, CCRL2, CD163L1, CD19, CD244, CD248, CD300C, CD4, CD5, CD7, CD72, CD74, CD79B, CD82, CD93, CD96, CDC42EP5, CDCP1, CDH11, CDH13, CDH15, CDH19, CDH22, CDH3, CDHR2, CDHR5, CDK14, CDKL4, CDO1, CDRT4, CDYL2, CEACAM20, CEACAM5, CELF2, CEMIP, CEP295NL, CES1, CETP, CFAP251, CFAP74, CFAP91, CFAP92, CFB, CGB1, CGB2, CGB3, CGB5, CGB7, CGB8, CHL1, CHP2, CHRD, CHRM3, CHRM4, CHRM5, CHRNA9, CHST1, CHST2, CHST6, CHST8, CHSY3, CIITA, CILP, CILP2, CIMAP1D, CKLF, CKM, CLCNKA, CLDN10, CLDN14, CLDN16, CLDN18, CLDN4, CLDN6, CLDN7, CLEC10A, CLEC12A, CLEC18A, CLEC18B, CLEC18C, CLEC2L, CLEC4E, CLIC2, CLIC3, CLIC6, CLIP3, CMKLR2, CMPK2, CMYA5, CNGB1, CNGB3, CNKSR1, CNTFR, CNTN5, COL14A1, COL15A1, COL17A1, COL1A1, COL1A2, COL23A1, COL26A1, COL3A1, COL4A1, COL4A2, COL5A3, COL6A1, COL6A2, COL6A3, COL8A1, COL8A2, COL9A2, COL9A3, COLEC11, COLQ, COMP, COX6B2, COX7B2, COX8C, COXFA4L3, CPA2, CPA4, CPAMD8, CPN2, CPNE5, CPSF4L, CPXM1, CPXM2, CRABP2, CRB2, CRCT1, CREB3L1, CREB3L3, CREB5, CRHBP, CRHR2, CRISPLD2, CRLF1, CROCC2, CRTAC1, CRYAA, CRYBA2, CRYBB3, CRYBG1, CRYBG2, CRYGN, CSAG1, CSAG2, CSAG3, CSDC2, CSF1R, CSF2, CSF3, CSMD1, CSMD2, CSPG4, CSRNP3, CST1, CST2, CST4, CSTA, CT45A1, CT45A10, CT45A2, CT45A3, CT45A5, CT45A6, CT45A7, CT45A8, CT45A9, CT47A1, CT47A10, CT47A11, CT47A12, CT47A2, CT47A3, CT47A4, CT47A5, CT47A6, CT47A7, CT47A8, CT47A9, CT47B1, CT55, CT83, CTAG1A, CTAG1B, CTAG2, CTAGE15, CTAGE6, CTAGE9, CTCFL, CTF1, CTHRC1, CTSE, CUBN, CUX2, CX3CL1, CXCL1, CXCL11, CXCL6, CXCL8, CXorf49, CXorf49B, CYBB, CYGB, CYP11A1, CYP1A1, CYP26C1, CYP27A1, CYP2A6, CYP2B6, CYP2E1, CYP2F1, CYP2J2, CYRIA, CYTL1, DAAM2, DACT1, DAZL, DBX1, DCAF12L2, DCAF4L1, DCAF4L2, DCAF8L1, DCAF8L2, DCHS2, DCLK1, DCT, DDO, DDR2, DDX4, DDX43, DDX53, DEF6, DENND2A, DENND2C, DENND2D, DES, DGKI, DHRS2, DHRS7C, DHRS9, DHX58, DIRAS3, DLGAP1, DLGAP2, DLGAP3, DLX3, DMBT1, DMD, DMRTA2, DMRTB1, DMRTC2, DNAAF11, DNAH12, DNAH17, DNAH2, DNAH3, DNAH6, DNAH8, DNAI1, DNAJA4, DNAJC15, DNALI1, DNASE1L3, DNER, DOK2, DPEP2, DPEP3, DPP6, DPPA2, DPPA4, DPT, DQX1, DSG1, DSG3, DTNA, DTX1, DUOX1, DUOX2, DUOXA1, DUOXA2, DUSP2, DYDC2, DYNC1I1, DYSF, EBF3, EBLN1, ECEL1, EFCAB8, EFEMP2, EFHD1, EFNA1, EFS, EGFLAM, EIF2S3B, ELAPOR2, ELAVL2, ELF5, ELFN1, ELOVL3, ENG, ENPP7, EPB41L3, EPHA8, EPPK1, EPSTI1, ERBB3, ERC2, ERN2, ERVFRD-1, ERVH48-1, ERVW-1, ESPN, ESPNL, ESR1, ESRP2, ESRRB, ETV7, EZHIP, F10, F2RL3, F5, FABP6, FADS6, FAM110B, FAM124B, FAM133A, FAM151A, FAM153A, FAM178B, FAM184A, FAM25C, FAM25G, FAM3B, FAM90A1, FAM90A11, FAM90A12, FAM90A24, FAM9A, FAM9B, FAM9C, FAT2, FBLN1, FBLN2, FBN1, FBN3, FBP1, FBP2, FBXO2, FBXO32, FERMT3, FEZ1, FFAR1, FGD2, FGD5, FGF13, FGF14, FGF21, FGFBP2, FGR, FHAD1, FHDC1, FHL1, FILIP1, FILIP1L, FLG, FLNC, FMR1NB, FNDC1, FOLR1, FOXI1, FOXJ1, FOXN1, FOXR2, FOXS1, FRMD1, FRMPD1, FRMPD2, FRMPD3, FRRS1L, FRZB, FSTL5, FTCD, FTHL17, FUT1, FXYD3, FXYD7, G0S2, GABARAPL1, GABRA3, GABRG3, GABRP, GABRQ, GABRR1, GAGE1, GAGE10, GAGE12B, GAGE12C, GAGE12D, GAGE12E, GAGE12F, GAGE12G, GAGE12H, GAGE12I, GAGE12J, GAGE13, GAGE2A, GAGE2B, GAGE2C, GAGE2D, GAGE2E, GAGE4, GAGE6, GAGE7, GAGE8, GAL3ST4, GALNT15, GALNT3, GALNT8, GAP43, GARIN5B, GAS1, GASK1A, GBA3, GBP1, GBP2, GBP4, GBP5, GCGR, GCK, GCNA, GDA, GDF7, GDNF, GDPD4, GFI1, GFRA3, GGN, GGT5, GIMAP2, GIPC2, GIPC3, GIPR, GJB2, GJB3, GJB5, GJB7, GLB1L3, GLDN, GLI3, GLT8D2, GMFG, GNA15, GNAO1, GNG7, GNGT1, GNGT2, GNLY, GOLGA6A, GOLGA6C, GOLGA6D, GOLGA6L7, GPAT2, GPC4, GPNMB, GPR132, GPR156, GPR158, GPR17, GPR173, GPR179, GPR35, GPR4, GPR78, GPR87, GPX7, GRAP, GRAPL, GREB1L, GRIK4, GRIN1, GRIN2A, GRK5, GSG1L2, GSTM5, GSTO2, GSTT2, GSTT2B, GTSF1, GUCA1A, GUCA2B, GUCY1B1, GUCY2D, GYPC, H1-2, H2AB1, H2AB2, H2AB3, H2AC11, H2AC8, H2BC11, H2BC18, H2BC21, H2BC4, H2BC8, H2BW1, H3Y1, H3Y2, H4C8, HAAO, HBE1, HBEGF, HCAR1, HCAR3, HCK, HDGFL1, HES2, HHIPL1, HHLA2, HIF3A, HLA-B, HLA-DPA1, HLA-DRA, HLA-F, HMCN1, HMCN2, HMX2, HOXC12, HOXD10, HOXD11, HOXD9, HPCAL4, HPD, HPN, HRC, HRK, HS6ST2, HSD11B1, HSD17B6, HSH2D, HSPB3, HSPB7, HTR2B, HTR2C, HTR6, HTR7, HTRA3, HTRA4, HYAL1, ICAM1, ICAM2, ICAM5, ID4, IDO1, IFFO1, IFI27, IFI30, IFI44, IFI44L, IFI6, IFIH1, IFITM1, IFNL1, IFNL4, IGBP1C, IGDCC4, IGFL1, IGFL2, IGFL3, IGFL4, IGFN1, IGSF22, IGSF9, IHO1, IL12RB1, IL13RA2, IL16, IL17REL, IL1A, IL1B, IL20RB, IL23A, IL23R, IL24, IL2RB, IL2RG, IL32, IL33, IL34, IL36RN, IL40, IL6, IL7, ILDR2, IMPG2, INHBA, INPP5D, INSL6, INSYN2A, INTS6L, IP6K3, IQSEC3, IRAG1, IRAK2, IRAK3, IRX4, ISG15, ITGA9, ITGB2, ITGB3, ITGB7, ITGBL1, ITIH5, ITPRIPL1, IZUMO2, JAKMIP1, JAM3, JPH1, JPH4, JSRP1, KANK4, KASH5, KBTBD13, KCNA7, KCNC3, KCNE3, KCNH5, KCNJ10, KCNJ15, KCNJ4, KCNK13, KCNK9, KCNQ4, KCNT1, KCP, KCTD4, KDF1, KHDC3L, KIAA0040, KIAA1755, KIF19, KIF1A, KIF26B, KIF5A, KLF14, KLF8, KLHDC7B, KLHDC8A, KLHL13, KLHL30, KLHL38, KLHL6, KLK1, KLK10, KLK11, KLK13, KLK15, KLK2, KLRC2, KLRG2, KRT14, KRT16, KRT17, KRT20, KRT5, KRT6A, KRT6B, KRT75, L1CAM, L1TD1, L3MBTL4, LAMA1, LAMA4, LAMB3, LAMP3, LAMP5, LAPTM5, LAT, LAYN, LCE3D, LCK, LCN2, LCNL1, LDHAL6A, LDHAL6B, LDHC, LDLRAD1, LEFTY1, LEFTY2, LGALS12, LGALS2, LGALS7, LGALS7B, LGALS9, LHFPL3, LHFPL4, LHX5, LILRB4, LIMA1, LOC100533997, LOC102724652, LOC107987423, LOC400499, LOXL1, LPAR5, LPL, LRAT, LRATD1, LRCH2, LRP1, LRRC15, LRRC25, LRRC32, LRRC43, LRRC55, LRRC61, LRRC66, LRRC74B, LRRN3, LRRN4, LSP1, LTB, LTK, LUM, LUZP4, LVRN, LY6D, LY75, LY96, LYPD3, LYPD5, LYPD6, LYPD8, M1AP, MAB21L4, MAEL, MAFB, MAG, MAGEA1, MAGEA10, MAGEA11, MAGEA12, MAGEA2, MAGEA2B, MAGEA3, MAGEA4, MAGEA6, MAGEA8, MAGEA9, MAGEA9B, MAGEB1, MAGEB10, MAGEB17, MAGEB18, MAGEB2, MAGEB3, MAGEB6, MAGEB6B, MAGEC1, MAGEC2, MAL2, MAMSTR, MAN1A1, MAOB, MAPK13, MAPK15, MAPK4, MARK1, MATK, MBD3L2, MBD3L2B, MBD3L3, MBNL3, MCAM, MCC, MCHR2, MCTS2, MDK, MEFV, MEI1, MEOX1, MFAP2, MFAP5, MGAT4C, MIOX, MIXL1, MLC1, MLXIPL, MMEL1, MMP1, MMP11, MMP13, MMP14, MMP16, MMP19, MMP2, MMP21, MMP9, MMRN2, MOGAT2, MORC1, MPP7, MRC1, MRGPRF, MRGPRX2, MRGPRX3, MROH2A, MS4A13, MS4A15, MSLN, MSR1, MT1E, MUC13, MUC15, MUC16, MUC2, MUC4, MUC6, MUSK, MX1, MX2, MYBPC2, MYH1, MYH13, MYH2, MYH4, MYH8, MYL9, MYLK3, MYO18B, MYO1G, MYO7B, MYOZ3, MYRFL, MYT1L, NAA11, NAALADL1, NACAD, NAT16, NCCRP1, NCF1, NDN, NECTIN4, NEFH, NEK10, NELL2, NEURL1, NFASC, NFATC4, NGFR, NHLRC4, NHSL2, NID2, NKAIN2, NKAPL, NKD1, NKX2-4, NKX2-6, NLGN1, NLGN4X, NLRP1, NLRP11, NLRP12, NLRP14, NLRP4, NLRP5, NOD2, NOS1, NOS3, NOTUM, NOX5, NPC1L1, NPFFR2, NPHS1, NPM2, NPNT, NPTX1, NPTX2, NPW, NR1I2, NR3C2, NR5A1, NRXN1, NRXN2, NSG1, NTN1, NTRK2, NUDT10, NXF2, NXF2B, NXPH3, NYAP1, NYAP2, OAS2, OASL, ODAD1, ODAPH, OGDHL, OLAH, OLFML1, OLR1, OPN4, OR2I1, OR3A2, OR51B4, OR51B5, OR8G5, ORM1, ORM2, OSM, OTOA, OTOF, OTOP2, OTUD6A, OVOL2, OXER1, OXT, P2RX1, P2RX3, P2RX7, PADI3, PAG1, PAGE1, PAGE2, PAGE2B, PAGE3, PAGE4, PAGE5, PAH, PAK3, PARP10, PARP8, PARVG, PASD1, PAX5, PCBP3, PCDH7, PCDHB7, PCDHGA11, PCDHGA12, PCDHGA3, PCDHGB2, PCOLCE, PCP4L1, PCSK1, PCSK2, PCSK5, PCYT1B, PDCL2, PDE2A, PDE4C, PDE6A, PDGFRB, PDIA2, PDLIM4, PDZD2, PDZD7, PEAK3, PECAM1, PGBD5, PGF, PGLYRP2, PGPEP1L, PHF24, PHOSPHO1, PHYHD1, PHYHIP, PI15, PI3, PID1, PIEZO2, PIGR, PIK3CG, PIK3R5, PITPNC1, PIWIL2, PKD2L1, PKHD1, PKIA, PKIB, PKLR, PKNOX2, PKP1, PLA2G2D, PLA2G4C, PLAC1, PLAC8, PLAG1, PLAT, PLCB1, PLEKHA2, PLEKHA4, PLEKHG1, PLIN4, PLPP7, PLTP, PLVAP, PNCK, PNLDC1, PNMA5, PNMA6E, PNMA6F, PNMA8B, PNPLA1, POMC, POTEE, POTEF, POTEG, POTEH, POTEI, POTEJ, POTEM, POU2AF2, POU2F2, POU6F2, PPP1R14D, PPP1R1B, PPP1R1C, PPP1R2C, PPP4R3C, PPP4R4, PRAC1, PRAC2, PRAMEF12, PRAMEF2, PRAMEF20, PRAP1, PRCD, PRDM8, PRDX2, PRG4, PRKCB, PRKN, PRLR, PRMT6, PROM2, PRPH2, PRR20A, PRR20B, PRR20C, PRR20D, PRR20E, PRR20G, PRR23C, PRR29, PRRG3, PRSS12, PRSS21, PRSS38, PRSS41, PRSS56, PRSS8, PRUNE2, PSD, PSORS1C2, PSTPIP1, PSTPIP2, PTCHD4, PTGDS, PTGER1, PTGIR, PTGIS, PTGS1, PTH2R, PTK7, PTN, PTPN5, PTPN7, PTPRC, PTPRE, PTPRN, PTPRN2, PTPRO, PTX3, PYY, QPRT, R3HDML, RAB17, RAB20, RAB3C, RAB42, RAB7B, RAB9B, RAC2, RAET1E, RAET1G, RAG1, RAMP1, RARRES2, RASAL1, RASAL3, RASGEF1C, RASGRP4, RASIP1, RASL10A, RASL10B, RASL11B, RASL12, RBM46, RBMXL2, RBMXL3, RBP1, RCN3, RCOR2, RCSD1, RCVRN, RDH16, REDIC1, REM1, RENBP, RFPL3, RFPL4A, RFPL4B, RGMA, RGN, RGS7, RGSL1, RHBDL2, RHEX, RHO, RHOV, RHOXF1, RHOXF2, RHOXF2B, RIC3, RIPK3, RIPOR3, RNASE10, RND2, RNF112, RNF113B, RNF152, RNF17, RNF180, RNF212, ROBO4, RORC, ROS1, RP1L1, RPA4, RPE65, RPL10L, RRAD, RSAD2, RSPO4, RTBDN, RTL1, RTP4, RUNX3, RXFP4, RYR2, S100A9, S100P, S100Z, S1PR1, SAA1, SAA2, SACK1A, SACK1F, SAG, SAGE1, SALL1, SAMD14, SARDH, SATB1, SBSN, SBSPON, SCARA5, SCARF1, SCGB3A1, SCIN, SCN2A, SCN5A, SCTR, SCUBE1, SCUBE2, SDC2, SDS, SEC14L6, SECTM1, SELE, SELPLG, SEMA3D, SEMA4A, SEMA6A, SEMA7A, SERPINA1, SERPINA5, SERPINB5, SERPIND1, SERPING1, SH2D1B, SH2D3C, SH2D4B, SH3BP5, SH3GL2, SH3GL3, SHANK1, SHISA7, SHISA9, SHOC1, SHROOM4, SIGLEC1, SIGLEC14, SIGLECL1, SIT1, SLA, SLC12A3, SLC13A2, SLC13A3, SLC13A5, SLC15A1, SLC15A2, SLC15A3, SLC16A6, SLC17A7, SLC17A9, SLC1A2, SLC1A7, SLC22A1, SLC22A11, SLC22A2, SLC24A3, SLC24A4, SLC26A5, SLC26A7, SLC27A6, SLC2A10, SLC2A5, SLC2A9, SLC30A8, SLC34A2, SLC35D3, SLC37A2, SLC38A3, SLC38A5, SLC43A2, SLC43A3, SLC44A4, SLC47A2, SLC51B, SLC5A10, SLC5A12, SLC5A4, SLC5A5, SLC6A1, SLC6A12, SLC6A13, SLC6A15, SLC6A19, SLC6A3, SLC6A8, SLC7A10, SLC7A4, SLC7A8, SLC7A9, SLC8A2, SLC9A9, SLCO1A2, SLFN12, SLITRK1, SMIM10, SMIM22, SMIM24, SMOC2, SMPD3, SMPX, SMTNL1, SNCA, SNCAIP, SNX20, SOCS1, SOCS3, SOD3, SOHLH1, SOHLH2, SORBS1, SORBS2, SORCS2, SOSTDC1, SOWAHB, SP140, SP140L, SPANXA1, SPANXA2, SPANXB1, SPARC, SPATA21, SPATA22, SPATA31A1, SPATA31A3, SPATA31A6, SPATA31C1, SPATA31C2, SPATA31D1, SPATA31E1, SPATA31G1, SPATC1L, SPDYC, SPDYE21, SPESP1, SPHK1, SPINK1, SPINK4, SPINK5, SPINT1, SPMAP2, SPMAP2L, SPMIP3, SPMIP6, SPMIP8, SPMIP9, SPN, SPNS3, SPOCK2, SPON1, SPON2, SPTBN5, SRARP, SRD5A2, SRL, SRMS, SSC5D, SSX1, SSX2, SSX2B, SSX3, SSX4, SSX4B, SSX5, ST14, ST6GALNAC1, ST6GALNAC3, ST6GALNAC5, ST8SIA1, STAC2, STAP2, STAR, STARD6, STEAP1B, STING1, STPG4, STRA8, STXBP6, SUGCT, SULT2B1, SULT4A1, SUN3, SUPT20HL1, SUSD2, SV2A, SV2B, SVOP, SVOPL, SYN1, SYN3, SYNGR4, SYT11, SYT5, SYT8, TACR2, TAF1L, TAF7L, TAMALIN, TBPL2, TBX10, TBX4, TBXA2R, TCEA3, TCEAL7, TCERG1L, TCF15, TCHH, TCL1A, TCP11X1, TDRD1, TDRD12, TDRD15, TDRD6, TDRD9, TEK, TENM1, TENM3, TEX101, TEX11, TEX13A, TEX13B, TEX15, TFDP3, TFEC, TFF2, TFF3, TG, TGIF2LX, TGM3, TH, THEM5, THEMIS2, THNSL2, THPO, TIMP3, TINAGL1, TJP2, TKTL1, TKTL2, TLDC2, TLL1, TMC1, TMC3, TMC8, TMEM119, TMEM125, TMEM132B, TMEM132E, TMEM139, TMEM150B, TMEM151B, TMEM178B, TMEM200B, TMEM213, TMEM232, TMEM236, TMEM25, TMEM255A, TMEM26, TMEM278, TMEM35A, TMEM45A, TMEM52B, TMEM82, TMEM88, TMIGD2, TMPRSS2, TMPRSS3, TMT1A, TNF, TNFAIP3, TNFAIP6, TNFRSF14, TNFRSF18, TNFRSF1B, TNFRSF8, TNFRSF9, TNFSF14, TNN, TNNC1, TNNI1, TNNI2, TNNT2, TNNT3, TNS1, TOGARAM2, TPBGL, TPO, TPRX1, TRABD2B, TRANK1, TRARG1, TRDN, TRIB2, TRIM15, TRIM2, TRIM29, TRIM31, TRIM36, TRIM43, TRIM43B, TRIM49, TRIM49C, TRIM49D1, TRIM49D2, TRIM50, TRIM54, TRIM72, TRIML1, TRO, TRPV2, TRPV4, TSHZ2, TSKS, TSPAN11, TSPOAP1, TSPYL6, TSTD1, TTC22, TTLL9, TUBA3C, TUBA3E, TUBAL3, TULP2, TVP23A, TXLNB, TXNDC2, TYMP, TYROBP, UBA7, UBASH3A, UBE2QL1, UBXN10, UGT1A1, UGT1A10, UGT1A8, UGT2B11, UGT3A2, UGT8, UNC13D, UNC5B, UPK1B, UPK3A, UPK3B, UROC1, USH1G, USP26, UTS2B, UTS2R, VAMP5, VCAM1, VCX, VCX2, VCX3A, VCX3B, VEPH1, VGF, VIL1, VILL, VN1R5, VNN1, VNN2, VSTM1, VSTM4, VWA5B1, VWF, VXN, WASF3, WDFY4, WFDC2, WNK3, WNT1, WNT10A, WNT6, WNT7A, XAF1, XAGE2, XAGE3, XAGE5, XCL1, XCL2, XG, XKR4, XKR7, XKRX, XYLT1, ZBP1, ZBTB7C, ZC3H12D, ZCCHC12, ZDHHC19, ZFP42, ZFP57, ZFR2, ZIK1, ZNF320, ZNF334, ZNF345, ZNF347, ZNF440, ZNF471, ZNF501, ZNF525, ZNF528, ZNF541, ZNF577, ZNF582, ZNF648, ZNF649, ZNF662, ZNF701, ZNF705D, ZNF736, ZNF750, ZNF790, ZNF80, ZNF808, ZNF813, ZNF83, ZNF880, ZP1, ZPLD1, ZSCAN23, ZSCAN31, ZSCAN4, ZSCAN5B
Column: 41467_2025_64977_MOESM5_ESM.xlsx-Log2FC_2_P_0_05_up_2210-SYMBOL

Genes (26): ANKRD1, CBLN2, CDH16, CLVS1, CXCR4, DCDC1, FAM149A, FAT3, FGFBP1, GYS2, HABP2, HOGA1, INSIG1, KISS1R, KRT4, KRT84, MMP7, PLCXD3, PRIMA1, SAMD13, SHISA3, SMIM31, SSTR5, SYNDIG1, TMEM233, TOX
Column: 41467_2025_64977_MOESM5_ESM.xlsx--Log2FC_2_P_0_05_down_51-ENSEMBL; 41467_2025_64977_MOESM5_ESM.xlsx--Log2FC_2_P_0_05_down_51-SYMBOL

Paper: PMC12627610 (part 1 of 2)
